Paper: PMC6173447
Gene lists read by software from the paper's tables and supplementary files (Rummagene). Names were converted to human gene symbols, whatever the organism studied; row order is not kept.

Column: pcbi.1006436.s016.docx-0-Gene
Caption: analysis, we first included 39 genes that were previously reported as breast cancer-related genes (**S10 Table**)  (DOCX)  Click here for additional data file
Genes (13): RAD54L GATA3 AKT1 KIF2C MAP3K1 CDH1 FOXA1 TP53 PTEN BUB1 AURKB RB1 KMT2C

Column: pcbi.1006436.s016.docx-0-Gene_1
Caption: analysis, we first included 39 genes that were previously reported as breast cancer-related genes (**S10 Table**)  (DOCX)  Click here for additional data file
Genes (13): TBX3 ATM CBFB PIK3R1 AFF2 PTPRD CCND3 CDKN1B MAP2K4 PTPN22 NF1 BRCA1 SF3B1

Column: pcbi.1006436.s016.docx-0-Gene_2
Caption: analysis, we first included 39 genes that were previously reported as breast cancer-related genes (**S10 Table**)  (DOCX)  Click here for additional data file
Genes (13): CHEK1 AKT2 CHEK2 JAK2 BRIP1 BRCA2 MAP2K1 ESR1 AKT1 NBN EGFR TUBB1 MDM2
